Paper: PMC12229666
Source: Rummagene, which extracts columns of genes from supplementary tables. Genes are given as human symbols even where the study used another organism, and not in the table's order.

Column: 41467_2025_60868_MOESM16_ESM.xlsx-Sheet1-associated_region
Genes (5): CRP HMGCR IL18 IL6R PCSK9

Column: 41467_2025_60868_MOESM17_ESM.xlsx-Sheet1-Exposure_name; 41467_2025_60868_MOESM17_ESM.xlsx-Sheet1-Outcome_name
Genes (49): AIF1 BANK1 CCDC88A CD3D CD3E CD3G CD4 CD74 CD79A CD79B CD8A CD8B CST3 CST7 CTSS CTSW F13A1 FCN1 GNG11 GZMA GZMK HCST HLA-DMA HLA-DPA1 HLA-DPB1 HLA-DQA1 HLA-DQB1 HLA-DRA HLA-DRB1 IL7R KLRB1 KLRG1 LDHB LTB LYAR LYZ MAL MEF2C MNDA MS4A1 NKG7 PSAP RALGPS2 S100A9 SERPINA1 TMSB10 TNFRSF13C TPT1 TYROBP

Column: 41467_2025_60868_MOESM20_ESM.xlsx-Sheet1-Markergene
Genes (68): AHSP AIF1 ALAS2 BANK1 CA1 CAVIN2 CCDC88A CD3D CD3E CD3G CD4 CD74 CD79A CD79B CD8A CD8B CLU CST3 CST7 CTSS CTSW F13A1 FCN1 GNG11 GZMA GZMK H2AC6 HBD HBM HCST HLA-DMA HLA-DPA1 HLA-DPB1 HLA-DQA1 HLA-DQB1 HLA-DRA HLA-DRB1 IFIT1B IL7R KLRB1 KLRG1 LDHB LTB LYAR LYZ MAL MEF2C MNDA MS4A1 NCOR2 NKG7 NRGN PF4 PPBP PRKAR2B PSAP RALGPS2 S100A9 SELENBP1 SERPINA1 SLC4A1 SNCA TMSB10 TNFRSF13C TPT1 TRIM58 TUBB1 TYROBP
